Gene lists read by software from the paper's tables and supplementary files (Rummagene). Names were converted to human gene symbols, whatever the organism studied; row order is not kept.

Genes (1108): FTO, FBXO32, AGRN, STIM2, MTCH1, DES, RAD21, FRY, UBE2V2, COL18A1, FRMD3, TRIM33, NF1, ZMIZ1, CALCRL, RPS11, XPA, EIF4A2, NFATC1, CORIN, RPL37, CMIP, ARHGEF26, CTSH, HADHB, ATP13A3, TIMP3, SSR4, ATP5MC3, GABBR1, IGFBP7, KLF11, NUDT3, PFKL, PYGL, LGR4, APLNR, BAP1, TOX, RPS3A, NEXN, SHE, YWHAQ, ST3GAL4, LRP2BP, ADGRG1, BAZ1A, EIF3G, PTMA, CLSTN1, IGFBP2, PKIG, ALOX15, RSU1, RPLP0, RBM42, ENPP1, STK10, ACADM, NSD1, TUT7, CDH23, KLF10, MYRIP, TTC13, RPL3, TXNDC15, HS3ST1, ATP5MC1, NHERF2, GBF1, ECM1, ADAMTS6, ACAA2, RNF169, RPS25, CD200, ATP5MG, RPLP2, INTS9, LRCH1, TPT1, INSIG2, BMI1, EHD2, GLI3, PLEKHO1, PPP1R3C, TM4SF1, SORBS2, ANKRD1, MDFIC, SPATS2L, TATDN1, SLC16A7, GOLIM4, STRBP, CATSPERT, HERC6, NDST3, BMPR2, NLRC5, SLC39A14, DOCK10, LITAF, DENND5B, REV3L, TSC22D1, ETFRF1, BIRC2, UQCRC1, PDE7B, MCCC1, SPEN, MERTK, ARHGEF28, FHL2, ADAM10, RPS8, PCP4, BRD4, MOB4, YBX1, LIN54, ST13, SNAP29, FAM222B, RAB31, PTPN9, CCNI, MT-ND6, ACSL1, SLC38A2, EEF2, EEPD1, BTRC, NCALD, ALAS1, PROCR, PLD1, PPA1, PDLIM3, PLEKHA8, OLFML2A, CTBP1, GRK5, NRIP1, RAPGEF4, LUZP1, DIPK1A, UQCR10, SORBS1, MCC, CCDC25, PELI1, FHOD3, ADGRF5, RHOC, PDE10A, DACH1, PODXL2, VGLL4, HSBP1, RUSC2, PLAU, ITM2C, RPL10, RPL36A-HNRNPH2, NDUFAB1, VMP1, UCHL3, CSDE1, AASDHPPT, CPSF3, ATXN2, PAM, KANK1, SLC25A6, NUDT13, RPAP3, UBXN1, ARHGEF2, INHBA, RAB11B, INPP5A, FRMD4B, ACTC1, ZNF383, ZNF423, SCAP, PLCD1, CMYA5, ATOSA, ACTG1, CLEC12A, PITPNM2, MARCHF3, SNED1, CEP290, ENDOV, NUS1, MIF4GD, HSPB6, PEF1, C2CD2, ANKS1A, RPL28, MT-CO3, RASAL2, RPL35, MAN1A1, RPL23, HERPUD2, MGST3, RPL17-C18orf32, MGST1, ARGLU1, CHD3, ENDOD1, AGAP1, MYH7, BCAS3, HADHA, CHST15, CDC42BPA, GJC1, JAK2, MYCBP2, VCAM1, MSI2, PRP4K, BLTP2, SNRPD2, PMPCA, FZD5, KIF27, PIP5K1A, RBX1, GAPDH, ARPC1A, KLHL28, TMPO, ADAMTSL3, PRKAG2, ILKAP, MT-CO1, ADAMTS9, RPL5, SASH1, SIRAL1, NLGN1, YBX3, MPC2, CPNE1, MAMDC2, ARF6, FRMD5, ECE1, ATG5, GOT1, TXNIP, SLC41A1, SVIL, ACTB, MTSS1, CASC3, FAM174A, SBF2, MYCT1, EHD1, FSTL1, PDAP1, SSR2, USP18, S100A11, RPL11, LMO7, PYGB, SNX7, CUL4B, MICAL2, LDB3, KLHL8, DEPP1, RPS6KC1, RPS6KA5, PHYKPL, CFDP1, GGCX, AIMP1, NOP53, DSEL, S100A10, ZNF609, FTL, CD274, PARP14, RPL6, NREP, PLA1A, TNNI3, SAMD4A, RPL24, CTTNBP2NL, POLR2D, ABI3BP, DCLK2, LYPLA1, LAMA4, ATP5MK, STX4, CD109, ANKRD44, HSPA12B, MT-ND4, STPG2, CCK, EPHA7, TBC1D8B, ADISSP, POGLUT1, C2orf69, TMEM223, ZFAND6, ADARB1, MGMT, PDGFD, RPSA, LRP1B, PI16, MYBPC3, CUL5, TRIQK, PALM, TGFB2, RPL7, ZNF366, CTDSPL, PARP8, TMEM38B, DENR, WWP1, FMO1, HGF, MAP3K5, COBLL1, NAA15, CMTM8, EDEM1, PHACTR4, LRIF1, ADD3, NPDC1, KIAA1217, RPL22, PDLIM5, TSEN2, SPARCL1, PLXND1, CEBPD, UNC45B, CLCN1, ELAPOR2, NCOA7, SH3KBP1, GSN, RILPL1, MOSPD1, SCAND1, MAP1LC3A, STRN3, CHODL, ARID2, LDB2, KLHL29, ATP5IF1, TMCO1, DHRS4, ECHDC2, PTGIS, AKAP6, POFUT3, SPARC, LPCAT4, DSP, SLC25A36, RDH10, SEMA3D, ZBTB16, PIK3C2A, SYT7, MT-ND2, SMG6, MAP2, RPL4, CLIC5, PPP6R2, NDUFA13, ATP6V1H, BCAM, PTGER3, NUBPL, TMEM65, SMTNL2, LMOD2, ARHGDIA, ZNFX1, UBE2R2, COP1, ROBO4, STYK1, SLCO1A2, RPL34, CLEC1A, TRNAU1AP, TERB1, NCK2, RFX2, ENSA, MORC3, FKBP5, SOCS4, SYNPO2, ATP2A2, LRRC3B, LARP4, ZYX, OXSR1, RPS15A, DDR2, TCIM, FAM174B, NOVA1, NDUFS4, DDX60, EEF1B2, EMP2, RASSF3, RHOB, USP16, RANBP6, CCDC3, PWP1, IFNAR1, NOL11, PDE3A, ROCK2, DAZAP1, HNRNPLL, IFI44, PROSER2, S100A1, STON2, TMTC1, COPZ2, ENTPD1, BIRC6, STAT5B, SLC35A3, SMURF2, IARS1, MCTP1, FRZB, FNBP1L, RALGPS2, PIGC, SAMD9, HPCAL1, HSPB1, PRSS23, LTBP4, IVNS1ABP, RPS3, ZFPM2, RYR2, PLXNA4, CRIP2, FBXO40, SLCO2A1, CYTH1, LIFR, CTNNB1, TNFRSF9, OCIAD2, CST3, SMAD6, PPM1H, MXD1, GSE1, EFNB1, MOB1A, KLHL9, ART3, ASPDH, GALNT18, ID3, TIPE3, MCRIP1, SIPA1L2, SMPX, ATP2B4, KIAA1328, GLB1, DGKD, FMC1, IFITM3, SNRNP70, MYOT, RPS9, PDCL, TSPAN5, ZBTB38, ZNF618, RUBCNL, RIOK3, GALNT1, ATP5PB, SEC61B, SERPINE1, RBFOX1, MGAT5, PCCA, NVL, MPP7, ATP2B1, ID1, EHBP1, GPR63, SEMA3F, KCTD12, FAM53B, CRYAB, NSA2, TNNT2, MDH1, ATAD1, ECPAS, SERTM1, RPL10A, NEK1, COX6A2, PKP2, ST6GALNAC5, R3HDM2, CRLS1, RAMP3, MTMR14, HIF3A, RPS21, HYAL2, MCF2L2, NUMB, PKN3, VPS37C, GNB2, BMERB1, SNTB1, PTPN2, TPM1, FAM13B, HNRNPA0, PCGF5, TIRAP, KDR, YAF2, ARRDC4, UHMK1, ATP6V1A, MYL2, PPT1, PPP6R3, RASSF1, HLA-DRA, GASK1B, TMEM164, ATP5PO, DUSP1, BCR, UBE2M, UBE3B, AFDN, FAM171A1, OGA, RPS16, PLAC9, PPIP5K2, ASNS, FGFR1, TLE1, IGF1R, MT-ATP6, VPS16, SYNRG, RPL26, CWF19L2, SERBP1, OSBPL3, SRGAP1, STAT3, CLEC2B, RPS20, NDUFA6, GPR137C, RILPL2, NPAS3, DNM2, AP1S2, GPAA1, DERA, KCNMA1, TMEM88, TGM2, VPS39, KANK4, PDE4DIP, TEX2, FRMD4A, IGFBP5, CDC42BPB, ENO1, CLMP, PLCL2, FABP4, CXCL10, TRDN, RORA, CORO2B, MDH2, VPS28, MT-CYB, VPS53, NIPAL2, DTNA, VEZT, DRAP1, IGSF3, CLEC3B, P3H2, FAM193A, MYOZ2, MARK2, RPS6, FAM13C, KAT2B, PARP3, GHSR, SPTBN1, CD36, SNX24, AGMO, TXLNB, BCL2L13, WIPI1, KLHL13, RPL8, AFF1, BMAL1, CDS2, SYPL1, RGCC, ESF1, NET1, ABCG2, FRRS1, NDUFB1, RAI14, CXCL9, NTM, KANSL1, ADGRD1, NID2, CDC34, CAMK2A, COLEC12, SLC39A10, IFI6, KDM1A, MRTFB, GAB1, PTDSS1, PLS3, RPS12, ADGRF4, CDK6, HRH1, CDC40, HRAS, MT-ND3, NUCKS1, CPQ, TBC1D22A, TINAGL1, VTA1, ARHGAP25, RCAN2, MRPL13, AIF1L, APLF, NOA1, LTBP1, ADCY9, BRCC3, ZBTB44, GPRC5B, IL17D, CHST7, RAB3IL1, FBXO39, BPNT2, VDAC2, MROH1, DESI2, CMTR1, RASSF9, EXOC3L2, MLIP, DAAM1, ZMYM4, CTTNBP2, SRGN, NUP54, EML1, S1PR1, KCNN2, CDH2, AIG1, NRP2, ISG15, TOP2B, RPS4X, PRKAR2A, LONP2, SF3B2, CBL, ICAM1, CCNL1, ENPP6, RAB1B, RPS17, LDHA, MMP15, ARRDC2, CNBP, ASB9, HK1, CYBRD1, PTPRT, CSAD, EPHB1, LIMA1, CCDC85A, TNFSF12, MSANTD2, STOM, CAV2, MRPL57, CPT1A, ARHGEF33, GABRB2, FILIP1, LRRC1, UQCRQ, TTC14, ACADVL, GABRA1, ADAMTS12, ILF3, NBN, DUSP16, MRRF, COX5B, CYCS, HSD11B1L, TMEM150C, CMAS, AMOTL2, COIL, PCBP1, PPP1R10, ACTN2, LARS1, ARHGAP23, NPR3, SFMBT2, EVA1C, ACOT4, TRIM13, PEA15, TMED10, ST3GAL5, PBX1, XIRP2, EIF4E3, EIF3F, LRRK1, PGCKA1, MYOM1, RALBP1, TMSB10, SH3GLB1, MGP, VWA8, COX7A1, RPL32, MT-ND4L, TGFB1, PSPC1, NDUFV1, NAA30, REEP1, INPP4B, CUL2, RFTN1, CASQ2, SUMO1, ZNF283, EEF1G, XBP1, IL4R, MTOR, RAPGEF1, TRMT1L, CDH11, KIAA0319L, ARK2C, RPS5, CCDC180, SERTAD4, FMNL2, CYTH3, AMFR, SOD2, GOT2, RPL29, PNN, MAML2, RPL22L1, RAD52, CKM, HSPB7, PDE7A, STMN1, C1orf21, GFOD2, ITM2A, GNAQ, TAGLN, XPOT, HSP90AB1, RPL15, RPS23, HBB, XKR6, JADE2, IKBKG, LGALS3BP, EFR3B, ATP11A, KSR1, NDUFAF7, PDHA1, ACVRL1, SELENOP, AUTS2, NAV2, IDH2, WFDC1, DDIT4, PBXIP1, MTFR2, RAB27A, COXFA4, SELENOT, RABEP1, SRL, COX5A, GALM, SOX5, IFNGR1, TLN1, PCDHGA4, SIMC1, COQ8A, WNT2, ATRN, FGD6, CFL1, PLK2, PAPOLG, MYL3, DDX50, KDM2A, RRAD, VPS13A, CDK14, ZNF395, EPB41L3, NRAP, CEP112, ASB5, SH3BGRL3, MACROD2, HES1, ABCC1, NR2C2, PTHLH, FHIP1B, KLF5, RPS29, RSAD2, MTHFD2L, PEAR1, PDE9A, CCND2, DUSP15, TNNC1, SEPTIN6, COL3A1, ARAF, DCN, RPS18, RAB2A, LHFPL6, ZC3H7A, NBAS, RPL38, WWC2, CA8, NCOA3, BICD1, DENND4A, OSTM1, NRP1, MRO, SMYD2, GNAI1, CAVIN1, AGO2, ETV6, SLTM, STK17A, USP3, WASHC3, PRICKLE1, FERMT1, CHD9, YBEY, CSRP1, CEP68, PLXDC2, STC1, SETX, GUCY1A1, UBC, IGF2R, ERAP2, FOXS1, GBP2, PIGU, CEBPB, RACK1, KLF4, REV1, CARMIL1, AFF4, LARGE1, MEF2D, RAB11FIP3, UBE2E2, MYO1E, OAS2, ST8SIA4, LGALS1, NOTCH4, PARD3, PIR, ENHO, MT-CO2, SLC12A6, WWOX, ACADL, MAPKAP1, MFAP5, CHST3, LPL, NDUFA1, SLC8A1, RPL27, RHBDD1, MTERF3, WDR37, SNX3, POLR2C, TCAP, CHRM2, KLHL31, CAVIN2, TTC39B, LRRFIP2, KDM5D, GNA14, HRC, FAF2, PDK4, TTC17, IST1, RHOJ, SNX10, SLCO3A1, NDUFA8, SPAG9, NCOA6, EXOC8, CDON, CAV1, NDUFC2, RAP1GDS1, CHMP1A, LRRC59, LRP11, PNRC2, UGDH, PNPLA8, ASCC3, NDUFB2, EEF1D, GATAD2A, COL28A1, RNPEPL1, MMP16, UAP1, SYBU, ZNRF3, SLC25A28, CHLSN, DNASE1L3, PTPRE, FGF12, ST7L, CKMT2, CXCL12, ANKRD11, TCF15, TECRL, RPS28, FAM76A, SUGCT, FABP3, PLIN5, ZC3HAV1, FAM162A, BZW2, RSRC1, BMPR1A, RHOBTB1, MAP4, MYO1C, SPRY1, SNW1, ZFP36L1, WIPF3, GPBP1L1, FBXO42, LRFN5, SLC25A3, PTPRC, SLC25A4, ARHGAP26, RGS7, AGT, SNX14, PLEKHA6, IMMT, CEP85L, ATP5F1C, EIF4G2, TEC, PDCD4, FBXL7, CDK1, TEAD4, TMTC4, RNF4, USF2, SYMPK, THSD7A, CHSY3, PRKAA1, USP13, SIPA1L1, RPS13, RPS15, PLCB1, TMEM126A, DEK, ARL15, MX2, MOB3B, TET2, CCDC141, MAST2, PAWR, TCN2, KIRREL3, PGM5, EDA, BST2, SH3PXD2A
Column: mmc4.xlsx-Table_S3-Table_S3_proinflammatory-EC2_comparison_between_WT_and_TG

Genes (420): SELL, ALCAM, PLS3, DOCK4, CX3CR1, TRMT9B, CD244, WRN, PPP2R2B, NCKAP1, UACA, DOCK5, PLVAP, CD55, S100A4, MYOZ2, THSD4, PLCB4, TRDN, MAF, EPHA7, JAML, EPAS1, PTPRB, PTGER3, MYO19, DHRS3, PDE1A, WWTR1, ARHGAP22, CYYR1, STOX2, HMCN1, EMCN, COL5A3, PPP1R9A, SCN5A, CRISPLD2, C1QB, FHL2, TNS3, PALM2AKAP2, PLCL1, ANTXR2, RUNX2, ZFYVE9, CTTNBP2, FBN1, EBF2, CD84, PTPRC, CLNK, FCHSD2, ZEB1, PLD4, CD34, MYOCD, ANKS1A, MYO5A, SLCO3A1, SLC40A1, PREX2, NTRK2, PDE4D, RCAN2, COL6A1, TTC23, SLC2A13, ACVRL1, TOX, PRR5L, DPP4, PLPP1, CAPG, CDH5, LNX1, UST, MSR1, ADAMTSL1, MCTP1, UCP2, CYFIP2, LYVE1, GNA14, TMC7, ASB2, DCN, FGR, SULF2, TRIM55, PARP8, EPB41L4A, VSIG4, LSAMP, CAMK2A, NRP1, BICC1, SPECC1, SGCD, NAV3, GALNT6, MTSS1, EDA, GALNT18, ADCY5, EMILIN2, PRR16, FHIP1A, CCL21, CCDC80, RNF157, ROR1, DNM3, CCL24, NFKBIZ, ITSN1, CCDC141, PDE7B, RASA2, NFIB, COL6A3, MYLK3, NFAM1, TRERF1, ADGRL4, XCR1, SEMA4A, WDFY4, EPS8, GAS7, ATP9A, TESK2, CD74, ARHGAP5, CCR2, EGFR, FRMD4B, TMTC1, AHCYL2, CD163, ID2, GIPC2, TACC2, SPON2, JPH1, ANPEP, GRK5, S100A6, SOX5, RBMS3, INPP5F, LRRC25, CTSH, SETBP1, KCNQ1, PDGFRA, ADGRL2, C1QC, TMCC3, TSPAN5, SLC9A9, CREB5, FMO2, KLF12, MGP, SPTBN1, PLEKHA5, CAP2, ACTB, WDFY3, HMCN2, TM4SF1, EFEMP1, PLXNA4, SLC11A1, CD86, AIF1, MS4A2, MS4A7, IL1RAP, SELENOP, IFI30, PLEKHG1, JAZF1, BATF3, PLXDC2, EBF1, ATG4C, SORBS1, GALNT7, SIPA1L1, LAPTM5, MYH7B, PTGIS, KIT, ITGB6, FAM78B, RAB7B, PSD3, CHRM2, HMGB2, SLC9B2, CSF2RB, NCALD, GXYLT2, GPC3, DOCK3, PCDH7, LMNB1, CPSF6, RASGRF2, MLIP, COBLL1, RBFOX1, RBPJ, MRC2, FMNL2, SERPINE2, SERPINB1, EHD1, KCNA3, GCA, NID1, SLC16A1, SLC4A7, PRKCB, CD300C, ADAM22, DAPP1, PAG1, PID1, PLSCR4, CDC42BPA, C7, PLBD1, TBXAS1, PTPRE, IFITM3, ADGRG3, PPARGC1A, AGAP1, WNT5B, STK39, ADGRE5, DAB2, RIMS2, RAB30, KIAA1217, ADCY6, IKZF1, TESC, RXFP1, ROBO1, TENM3, FBXW8, VPS37B, TTC39B, ERG, NOVA1, PTPRG, SLC16A7, KLF2, PDGFB, VCAN, BNC2, HLA-DRA, BCL11A, CTSS, ADAM10, NIBAN1, FBLN1, XIRP2, COL15A1, PPFIA4, CSF3R, RNF149, ESRRG, ARHGAP29, ITGA4, MFAP5, FYN, ALDH1A2, CHPT1, MEF2A, FRMD3, DYNC1I1, ZBTB16, NAGK, CCL14, PTPRO, RGL1, PDGFD, OPCML, DPT, S1PR1, SLC39A8, DOCK2, TCF7L2, NEDD4L, CCDC85A, CST3, EZH2, DIPK1A, ITPR1, PCSK6, FABP5, TP53I11, EPB41L3, ELOVL5, PLXNC1, ADGRD1, RUNX1T1, TRPS1, TNIK, COL8A1, FAM20A, LIFR, CAMK2D, ITGB7, LCP1, LMO7, PTPRK, BCL6, ABLIM3, APBA1, LYST, C4BPA, COL3A1, SOBP, ARHGAP15, KCNN2, ANXA2, CHST15, LAMC1, CD38, CYBA, PTGS1, GPR183, DOCK10, HK3, PDGFC, BCL2A1, LDB2, COL1A2, FLT1, PEPD, CD14, FLT3, IRF8, EFNA5, ITIH5, CNNM2, CCBE1, IQGAP2, TMEM266, HPGD, CCDC112, CD44, FNIP2, CDH8, ASB4, ME1, NFAT5, EPB41, PTPRM, EZR, MAST4, CD226, TGFB1, MYOT, RASGEF1B, CAV2, STAB1, TNXB, ETS1, LUM, GLIS3, TLK1, ITGAM, DENND1B, VIM, ERO1B, PLPP4, TMEM154, SPON1, EML1, NOX4, CIITA, ADGRG1, KLHL8, MRC1, KANK1, TNFSF13B, ITGA1, PPA1, MEOX2, CPXM2, ITGAL, LRRTM3, C1orf21, NPR3, RGS1, CAV1, COL1A1, NRG1, C1QA, MME, MERTK, IGF1, MAPK4, PKIB, RGMA, CYTIP, ARID5B, MCTP2, MCC, ADGRF5, ST18, COLEC12, HIPK2
Column: mmc5.xlsx-Table_S2-Table_S2_Top_55_genes_for_8_myeloid_cell_subsets

Genes (288): PTCH2, FLRT2, MYLK3, DLC1, RYR2, FGF12, CORIN, SLIT3, SRL, TCF4, ENTPD1, ERBB4, UGDH, CLIC5, PCDH17, GPAM, SLC6A6, ID2, RGS6, LIFR, CFD, DOCK3, EMCN, RGCC, RAMP2, LTBP1, ITGA9, RBFOX1, ARHGAP24, RXFP1, TNFRSF11A, PLCB4, UBASH3B, IGFBP5, HSPG2, MFAP5, UAP1, PKP2, MITF, ABCA8, OPCML, RHOB, NR2F2, PLD1, TENM2, ROR1, MEOX2, FHL2, TMTC1, MAML2, SPARC, RGMA, TPT1, LRRTM3, CD36, CLEC2B, FLT1, SORBS2, ARHGAP10, ST6GALNAC3, CST3, NFIA, PTCH1, VWF, EPHA3, CTNNA3, CGNL1, RPS29, EBF1, CDH13, ROBO4, DYNC1I1, GAS7, PRR16, ADGRL4, SERPINF1, TRIO, ZNF804B, HMCN1, OLFML3, MT-ATP6, MYL2, CD248, COL14A1, TRDN, DDR2, TEX26, VIM, PROCR, IGF1, RHOJ, EPAS1, DUSP1, DOCK10, KCNIP2, B2M, LTBP4, ASB9, PI15, MX2, HMCN2, FLI1, CLEC3B, FABP5, SCN5A, ERG, SPARCL1, PRTG, FNDC3B, MYOCD, AGT, CTTNBP2, NCALD, APOA1, WNK1, COL1A1, S1PR1, PLPP4, FBLN2, ANKS1B, FABP4, KLF4, PDE1C, DPYSL3, GPIHBP1, SPRY1, RIPOR3, PDE3A, CACNB2, GALNT18, DBN1, CCBE1, TMEM150C, MT-ND4, CAMK1D, PPARGC1A, LUM, ITGB6, FHOD3, PDE7B, ITGA1, PSAT1, ITIH5, MGP, CREB5, ABCA6, SLC4A4, COL15A1, C3, COL6A1, KIAA1217, APOD, RNF180, TNXB, LMX1A, NEBL, SORBS1, MME, STK17A, SIPA1L1, MED13L, MLIP, RASGRF2, S100A6, PID1, COL1A2, FBLN1, NTRK3, SEMA3C, ASPDH, SHMT1, CA4, STOX2, CCDC85A, ADCY6, BGN, HECTD2, PTGER3, LMO7, ACKR2, COL12A1, ESRRG, LRRC2, ADGRF5, CYYR1, SLC25A6, SERPING1, VCAM1, KDR, MMP2, RORA, SEMA5A, MMP16, SLC44A5, NOTCH4, ART4, HS6ST1, NEDD4L, LAMB1, FN1, EDNRA, PTPRB, NHSL1, PCOLCE, GALNT16, SPON1, CERT1, CPED1, RCAN2, ITM2B, AXL, FMO1, SOBP, SLC27A6, LRRC17, CCSER1, EPB41L4A, TSPAN5, IRAG1, COL3A1, CAV1, SELENOP, LIMCH1, PDE4DIP, LNX1, THBS4, HPGD, IGFBP7, PPM1E, PI16, ADAM22, CDH2, GPX3, MYOZ2, ADGRD1, RPL10, COL4A2, CYP7B1, EGFL7, NRP1, PDE10A, TECRL, PPM1H, FMO2, PLCB1, GFPT2, TMEM245, EPB41L4B, TSPAN13, DACH1, PAQR9, LAMC1, FBN1, COL6A6, PDZRN3, MYPN, EGR1, NOSTRIN, DCN, ESAM, KLF2, TRIM55, MMRN2, NHS, SLIT2, MAGI1, ABLIM3, KCNJ3, COL28A1, DPT, PALMD, ZNF662, GSN, PCDH7, SPON2, CASQ2, KCND3, MTR, ABLIM1, HTRA1, FSTL1, OSBPL3, CAMK2A, COL6A3, CCDC80, DYSF, PALM2AKAP2, POSTN
Column: mmc6.xlsx-Table_S2-Table_S2_Top_50_genes_for_6_fibroblast_subsets

Paper: PMC11166884 (part 2 of 2)
